Gene lists read by software from the paper's tables and supplementary files (Rummagene). Names were converted to human gene symbols, whatever the organism studied; row order is not kept.

Genes (10): ACTA1 ATP2A1 CKM MB MYH1 MYH2 MYL11 MYL2 TNNC1 XIRP2
Column: v1.xml-Table_1-Unnamed_3

Genes (6): CCDC152 COLEC12 MMP7 MSLN SLC44A4 WFDC2
Column: v1.xml-Table_3-Liver

Genes (27): ALDH1A2 AP1M2 ARMCX3 C1QTNF1 CABYR CCDC152 CCDC66 CLK4 CST3 ESCO1 ICE2 IL2RG KIT LCORL MED17 MEIOSIN MIPOL1 N4BP2L2 NSMCE2 PIBF1 USP45 WRN ZNF112 ZNF41 ZNF599 ZNF624 ZNF782
Column: v1.xml-Table_5-CodingRNA

Paper: PMC9618258
